Paper: PMC10870073
Source: Rummagene, which extracts columns of genes from supplementary tables. Genes are given as human symbols even where the study used another organism, and not in the table's order.

Column: ADVS-11-2307858-s002.xlsx-Sheet1-Supplementary_Table_1_Hypoxia-related_genes
Genes (201): EXT1 CDKN1B SULT2B1 HMOX1 KIF5A TES KDELR3 IER3 SLC2A1 PGK1 PDK3 ERO1A TPBG PGM1 NEDD4L PFKL DTNA ERRFI1 ENO1 GCK PKLR CSRP2 PPFIA4 ETS1 IGFBP3 TIPARP NDRG1 IDS SLC2A3 MT2A TPST2 BCL2 PKP1 PLAUR RRAGD HDLBP STC2 BNIP3L SAP30 CHST3 LALBA GPC4 SLC25A1 PPP1R15A LOX DPYSL4 ISG20 GCNT2 PNRC1 SLC6A6 VLDLR ALDOB BHLHE40 ADM CP GPC3 CASP6 GAPDHS NFIL3 DDIT3 CAVIN1 BTG1 TGFB3 VHL TMEM45A DDIT4 GYS1 PDGFB GPI HEXA TPD52 EFNA1 MAP3K1 HACL2 SRPX ENO3 PGM2 GRHPR HSPA5 ANGPTL4 UGP2 NOCT VEGFA SELENBP1 SDC4 PHKG1 PRDX5 SIAH2 HS3ST1 HOXB9 TPI1 PIM1 PGF JUN NDST1 PRKCA CITED2 AK4 PLAC8 NDST2 SLC37A4 LDHC XPNPEP1 ZFP36 B3GALT6 GAPDH KLF7 ANXA2 PCK1 GALK1 BCAN ANKZF1 GLRX CCNG2 RORA GPC1 FAM162A SDC2 AKAP12 EDN2 BGN LDHA CDKN1C IL6 ENO2 PLIN2 PPARGC1A CA12 TGFBI FOXO3 B4GALNT2 ZNF292 LARGE1 S100A4 GBE1 PAM JMJD6 MT1E TNFAIP3 CAVIN3 MAFF CCN2 NAGK ALDOA WSB1 HAS1 PPP1R3C P4HA1 EFNA3 FOSL2 RBPJ INHA PGAM2 PFKFB3 CHST2 KLHL24 HIF1A PYGM SLC2A5 NCAN AMPD3 CAV1 STC1 KLF6 COL5A1 DUSP1 STBD1 MXI1 ACKR3 CCN1 TGM2 P4HA2 CXCR4 MYH9 FBP1 CCN5 BRS3 PDK1 MIF CDKN1A HK2 NR3C1 GAA TKTL1 ATP7A PFKP F3 SERPINE1 DCN SCARB1 LXN SDC3 ADORA2B FOS ATF3 IGFBP1 EGFR IRS2 ALDOC HK1 KDM3A
